Source: Rummagene, which extracts columns of genes from supplementary tables. Genes are given as human symbols even where the study used another organism, and not in the table's order.

Genes (5): RYR2 ATP2A2 SLC8A1 TRDN CASQ2
Column: v1.xml-Table_2-Unnamed_0

Paper: PMC9124137
